Paper: PMC12354999
Gene lists read by software from the paper's tables and supplementary files (Rummagene). Names were converted to human gene symbols, whatever the organism studied; row order is not kept.

Column: fphar-16-1564199.nxml-TABLE_1-Gene
Genes (11): CDKN1A, CDKN1B, DDIT3, FLI1, GAPDH, GATA1, GYPA, HSPA1A, HSPA1B, TFRC, XBP1
